Paper: PMC10119168
Gene lists read by software from the paper's tables and supplementary files (Rummagene). Names were converted to human gene symbols, whatever the organism studied; row order is not kept.

Column: 41598_2023_Article_33593.nxml--Codes; 41598_2023_Article_33593.nxml--Code
Caption: Component Analysis axis 2 (IPCA2) under both conditions in most of the cases (Table **5**)  Storage root yield, stability cultivar superiority and stability parameters of sweetpotato hybrids under drought and well-watered conditionsDSC1C2C3C4C5C6C7C8C9C10C11C12C13C14C15C16C17C18C19C20C21C22C23
Genes (13): BBS9 C12orf57 C2 C3 C4A C5 C6 C7 C9 NUCLEOLIN PLAC8 SUPT20H TBL1XR1
